Paper: PMC12281354
Gene lists read by software from the paper's tables and supplementary files (Rummagene). Names were converted to human gene symbols, whatever the organism studied; row order is not kept.

Column: mmc2.xlsx-Index-Sheet
Genes (11): CADM1 CD82 CRYBG1 DENND2B IL24 KLF6 MMP11 RECK ST13 ST14 ST7

Column: mmc2.xlsx-ST16-Unnamed_7; mmc2.xlsx-ST16-Unnamed_9
Genes (7): ALKBH3 ANO2 AP1B1 FAM174B KLHL36 MYO5B PPP1R26
